Paper: PMC7746835 (part 4 of 4)
Gene lists read by software from the paper's tables and supplementary files (Rummagene). Names were converted to human gene symbols, whatever the organism studied; row order is not kept.

Column: DataSheet_3.xlsx-Table_S4-Unnamed_6
Caption: above metabolic genes had significant risks on survival of patients in training set ( **Table S1**)  Click here for additional data file
Genes (1220): FAM114A1, ZNF251, ZNF141, LRRC37A3, SLA, PRRX1, SPTBN5, ZBTB7C, GREM1, GPNMB, GNG2, GCNT2, ZNF605, CDKN2B, FYB1, GALNT8, SGCB, STYK1, ITGB2, AKAP5, RALY, MLXIPL, FUZ, LY86, HS3ST3B1, MSR1, MX1, SCIN, CCL18, AMT, CSF2RB, GZMA, PIK3AP1, KAT2B, GSDMB, IFI6, GPR157, SLC18B1, GBP5, LZTS3, TNFRSF18, CYTH4, CA9, IL12RB1, RAB31, GLIS3, DDX27, EDA, AQP9, SLC17A5, TRIM7, GOLGA7B, ZXDA, USP27X, SLC41A2, TMEM150B, EVA1A, DNTTIP1, ST6GALNAC2, ZNF423, GPR68, CDX2, ZMYND15, CDR2L, LIPG, GPRASP3, FAM78A, TLDC2, ADAM28, GNE, PYGL, ETV4, MTCL1, TMEM176B, PDE4B, SGK1, CDK14, TRERF1, NCOR2, FOLR2, CBR3, CLIC2, SP6, FERMT3, MMP24, AFAP1L2, SULT2B1, BMP7, SOCS6, GRAMD1B, KLK10, HCLS1, AIF1, CCR1, DDAH2, SLC16A3, QTRT1, ADM, CD4, ECI2, KLF7, AK7, ERGIC3, KSR2, RGS2, KCNH2, TGFB1, MAP4K1, SERPINE1, KDELR3, TCFL5, GGT7, HENMT1, TNIK, GIMAP4, ANK1, ITPKA, FAS, MTG2, NOS2, ZC3H12B, TNFAIP2, PLXDC2, GMPR, MT1E, TNFSF9, PRKAR2B, RNF217, HTR1D, MYOF, HAVCR2, ANO9, MOCOS, LYZ, HPGD, PADI2, AOAH, MYRF, SRCIN1, SECTM1, NCF2, MS4A7, PLCG1, CD200, ST6GALNAC6, ZNF618, TNFRSF13C, ANO7, DOCK8, SGK2, APOLD1, TAF4, CAPS, SLC5A6, RTF2, SAMD10, ICAM1, C19orf38, ITK, TNFSF13, CCDC68, IL2RA, PM20D2, VAV2, KYNU, LRRC8C, TRIB3, CD180, CCL2, TREM1, SYTL1, SPMIP1, CTSL, ZSCAN18, EEPD1, NCF1, VILL, KLHL3, PRPF40B, COL9A3, NR4A2, IL1B, HOXB2, PRR15, AGAP2, DNMT3B, CDKN1A, MT2A, CD96, F3, MPP1, IL16, PRF1, PTK7, OXCT1, MYEOV, TMEM45A, DISP2, SERPINA1, RAB27A, ENPP5, SGPP1, SMPDL3A, BEGAIN, GPR153, B3GNT7, TSPAN1, ZNF419, MAOB, CPNE1, SLC9A7, ANKRD13B, ACOT8, INPP5J, WNK2, RAB26, MUC2, PLEKHG4, ANPEP, CDC42EP1, TMPRSS13, ITGAX, TYROBP, TRNP1, COL9A2, DOK2, UPF3A, PTPRR, PBK, SPATA18, BCAS1, ADGRG3, WDR35, BCL11A, CXCL10, DTNB, DMKN, L1CAM, BACE2, ZNF880, TNFAIP8, MT1G, CEACAM7, SLC2A9, ATG9B, SYT13, EPM2AIP1, BLVRA, ZNF71, CMKLR1, RGS1, NR6A1, SYT8, NRP1, TPBG, TOR4A, SLC22A3, HUNK, VANGL2, VAV3, PI3, IQGAP2, MICB, EIF5AL1, RSAD2, ST3GAL6, SPIN2B, PRKCB, MMP25, SLFN11, ZNF385A, SASH3, C1QC, BLNK, BHLHE41, LOX, OSER1, GBP1, GPR183, SMOC2, SAMD9, XDH, TYMP, NIBAN1, SP140, SLC19A3, TNC, SELL, ETV5, HSF4, CATSPERB, CCL4, LTK, ITGAL, PKP1, SLC9A2, BIN1, TWSG1, POU2F2, TMEM106A, IKBIP, MLH1, RAB7B, CCL22, CPNE7, TTI1, SLC39A4, CKAP4, COXFA4L2, UGT8, DAPK2, IL1RN, APOL4, ABCB1, PRPF6, CXCL9, GBP3, POSTN, ADAM9, SUSD3, CD300LF, LMO4, FAP, SIDT1, KITLG, DOCK2, DYNLRB1, JCHAIN, IL1R2, SRD5A3, DQX1, ZFP41, KCNK5, SSUH2, TRIB2, GRIP2, CALHM6, TMEM229B, LILRB5, SIRPB2, LAPTM5, IGF2, EFCAB13, DZIP1L, MAP1LC3A, CELSR3, CYP4F3, APOL3, LCK, JAK2, WDFY4, SLC15A3, CAB39L, ABCA3, CYP27A1, PILRB, CD177, AAR2, SGPP2, DGKA, UGDH, NINL, YAE1, LGR4, CES4A, SPOCK1, GSKIP, TC2N, FOXA1, NRGN, NOX1, CHST11, PROSER1, NR3C2, TLR2, CXCL16, RGL3, VWA2, ELAPOR1, ZNF525, RAB3B, KRT7, FRMD5, RNF157, PITX2, CCDC88B, PPP4R1, SLAMF7, LIMA1, RASAL1, DERL3, OAS2, QSOX1, ZNF350, BTNL3, ZMYND8, DDX60, NT5E, SDCBP2, TSPOAP1, CHAC2, TOP1MT, FBXO2, DPYD, TP53RK, ESPN, DHX35, ZFTA, SYT7, CHP1, IL21R, PSTPIP1, IYD, SAMSN1, LGR5, ADAMTS2, H1-2, IL4I1, TENT5C, CHMP4B, PKIB, HIVEP3, TRIM22, TREM2, ABAT, PSMA7, PGAP4, ERI1, ALOX5AP, LRP3, ANKRD37, SLC16A2, ASRGL1, PRR16, APBB1IP, MTCL2, FCER1G, CD52, CFTR, GSPT2, BCAS4, INHBB, SESN1, IL22RA1, ITGA4, GPR34, TMEM220, LILRB2, SNX24, ZSWIM3, STING1, SOCS3, ZP3, SIGLEC1, TRPM6, LRMDA, BBS5, KHDRBS3, OASL, ALOX5, SLA2, LST1, ALPK2, LRRC25, PTPRD, PTCH1, DACH1, NAALADL2, FAM167A, TMEM263, IKZF1, PDRG1, CMBL, SDR42E1, FGFR4, UBASH3B, CD79B, CXCL11, C16orf54, MAPRE3, CD33, DNAH2, SMIM14, TPSAB1, DOCK5, SLC1A1, COXFA4L3, GABRE, TRPV2, KCTD12, NR1I2, BTNL8, CIITA, TENT5A, CD7, TRAF3IP3, FTCDNL1, SLFN5, AQP3, DUOX2, KIAA0513, HSPH1, ARMH1, NEK3, MAMLD1, AGT, PMP22, PIGU, CES3, DPM1, EPHA4, ADRM1, AKR7A3, PLCB4, PLAGL2, PLK2, RELL1, CLMP, ADH6, CLCN2, CGREF1, NFATC1, CA2, ITGAM, MEI1, TAGAP, ARHGAP30, SNX21, FAM217B, CEP250, CREB3L1, HOXA2, PEAR1, DPP4, APLP1, IFI16, FPR1, NOL4L, DNASE1, DMD, CD209, CARD16, IFIT2, ETNK2, CD74, ZNF358, LARP6, ADA2, GNB4, HNF4A, NUFIP1, FGR, CD8A, ZFP30, SULT1C2, HBB, DNAH1, BIRC3, GAS2L1, NXPH4, CLEC7A, GCNT3, RNF144A, TSPAN33, CDC42EP2, CBFA2T2, CXCL14, NXPH3, ACP3, MYOM3, FOXQ1, EGLN3, FRRS1, RHOF, SPON1, ACSF2, ANGPTL4, ATP5F1E, ADGRE2, ACE2, LILRB4, PLLP, KRT15, LSM14B, PALLD, RSPH1, ZNF853, EIF6, SNTB1, PTGER2, FGFBP1, TCF7, TLE2, STC2, ADAM12, HYAL1, TCP11L2, FAM174B, SIGLEC10, CSF3R, CD14, STEAP4, SNPH, DOC2B, ZDHHC2, FRMD3, SERPINB8, PIK3R5, OR2I1, NPTX2, GYG2, SRGN, CHST15, SLC25A27, QPRT, LCP1, PHLDB2, DAPK1, FITM2, SLC4A4, FFAR4, BCL2A1, MACROH2A2, HOXA3, OSR2, PGCKA1, GBGT1, SRPX2, WASHC1, TMEM171, EFNA5, ARHGAP24, ATP6V1C2, SAMD9L, DUSP4, UCKL1, SPP1, ARHGEF19, NPHP1, AGR2, AGPAT4, SCG5, FBXL16, ASGR1, SLC2A3, LDLRAD3, SEMA3A, TFF3, RBBP8NL, LAIR1, NPTXR, PRAP1, PLAAT4, IFITM10, PTPRC, SGMS2, LIPH, OLFM4, IFI44L, RHOH, SFXN5, HAPLN3, CCL28, VSTM5, CADPS2, ZNF529, C12orf57, GPX2, TNFRSF11A, FREM1, RASSF2, IL15, LRP4, SAMD5, BCO1, SGMS1, LPIN3, CARD6, PXMP4, PTAFR, NECAB3, PPP1R3D, CD109, DIDO1, MRC1, WAS, PTGS2, SCML1, ADAM8, AIFM3, CYP26B1, CCDC88A, FSCN1, MUC4, FLRT3, SEMA5A, ZBTB12, CCDC170, SDS, ZNF514, RET, IL10RA, THEMIS2, TNFRSF25, ASIC1, TMEM150C, SPTLC3, MEX3A, PAPSS2, RNF144B, APCDD1, FARP1, CD55, EREG, PLCL2, PROSER2, BASP1, S100A16, GPX8, B3GNT4, SMIM31, SEC24D, C1QB, TOMM34, ARL11, ENO2, ANXA2R, FUT8, TM9SF4, CD247, MLPH, GJB1, GMFG, SPIRE2, LXN, ABCC6, B3GALT5, SFMBT2, PRDM8, CD37, SERTAD4, SERPINB1, SLAMF6, DHX34, ATP1B1, DAPP1, CES1, ANTXR2, HPDL, MYEF2, PFKFB4, ZNF606, SLC1A3, ATP8A1, TIGIT, SHROOM4, KLF4, VASH2, SCIMP, ABHD3, GBP2, MDM2, ARHGAP10, TYW2, SATB2, STAT4, SLC2A8, ITM2C, FCGR3A, NUCB2, DOCK10, FAM107B, RAB32, FAM20A, USP18, LILRB1, HPSE, SLC6A8, MEIS2, ZC3H12C, SDK1, LILRB3, PIK3CD, GDPD5, MATK, PLA2G2A, S1PR4, FECH, FCGBP, ADGRG6, APOL1, SPHK1, MZB1, NR4A3, HSPA4L, ZNF577, STRA6, SLC16A14, RIMS3, HMOX1, TLR3, NR3C1, NCKAP1L, AXIN2, BMAL2, VIL1, CLDN2, PTPRO, JAML, ST3GAL4, NPEPL1, ZBTB10, PROCA1, PLAUR, DDX60L, ZNF737, CD86, OSM, ZNF608, BAG2, FGFR2, NEU1, KLK1, ZNF518B, BCAT1, LGR6, FGGY, PDE5A, GVQW3, SAXO5, IKZF3, PFDN4, IFIT3, GPSM2, GDA, CLDN1, KLRB1, KCNMA1, RAE1, FAM149A, CDK5RAP1, MUC1, L3MBTL1, P4HA1, KCTD1, IL2RB, MUC20, ST6GAL1, PLA2G7, CD163L1, CD300C, MAPK6, EIF4E3, SNAI3, TFCP2L1, LYVE1, ZNF696, AMACR, CD84, ADAMTSL2, COMMD7, GNLY, LILRA5, TSNARE1, ABLIM3, VSIG4, HID1, LRG1, C3AR1, MAP3K5, MMP1, CACNA1D, SDK2, RARRES1, LCP2, LCN2, GBP4, H2AJ, NES, GRHL1, CIMAP1B, HK3, SHROOM2, ACTL10, TGIF2, CRACD, GIPR, SIAE, BDKRB1, PPP1R9A, PABPC1L, CTNNBL1, CHN2, AHCY, SPINDOC, ASPHD2, C5AR1, HHEX, DNAH14, SMCHD1, ACAP1, CSF1R, CLEC2B, WNT9A, RAB8B, GTF3A, PRDX5, NOD2, EGR3, GNA15, ENGASE, CD48, RHOV, LAPTM4B, AHCYL2, FLVCR2, MCUB, KCNAB2, ZNF391, PTP4A3, RHPN1, SLC4A11, MUC5B, POU2AF1, TRIM36, PCMTD2, SLC43A3, KLHL29, PLAC8, TMPRSS3, TMEM92, CFH, BST2, ALDOB, PPP1R16B, TYMS, MTERF1, TSPAN13, MSLN, CYRIA, NNMT, ATP2A3, FYN, MAP3K6, ADTRP, LYN, FBXO44, ADAMDEC1, MXD1, RASSF5, CARMIL3, TDO2, DENND2C, TCN2, ST6GALNAC1, CAMK4, CLDN15, B2M, CRB2, CCL5, TIPARP, NKD2, S100A14, CXCL1, C1orf21, TG, IHH, SYNE4, GGH, TRIM16, NEDD9, ALDH1A1, ATP8B3, TFAP2A, PLA2G4A, RAP1GAP, GAS1, TANC2, RPS21, GPAT3, AREG, FGD2, CD163, ABCC2, C1orf162, DHRS12, SLC2A10, FCGR2A, GTF2IRD1, GFI1, CASP1, ZC4H2, NFASC, FZD2, IKZF2, PTPRU, PDE4C, CXCR4, CXCL8, NFAM1, PCSK5, HSPB6, MOGAT3, IRAK3, TCEA2, PLEK, AMN, PITPNM3, PLA2R1, ROMO1, A1CF, SCD5, RNF125, CDHR1, MMP9, FOS, OSCAR, PLXNC1, NEURL1, ASB9, RHBDL2, ZNF736, RIPOR2, UQCC1, NKD1, NRN1, STS, APOL6, EVI2B, CYBB, CD2, IL7R, MCU, CTSV, LAMA1, WARS1, BMP6, CD3E, ZNF550, EPB41L1, NELFCD, NCOA6, ZSWIM1, POFUT1, LAG3, ANXA1, STRIP2, APOE, LYPD5, C1QA, BNIP3L, MGAT3, MOCS3, ABLIM2, PCSK9, ARNT2, ACSS1, DGAT2, ITGB7, LSP1, MYO15B, MINDY4, SLAMF8, AKAP19, C2CD4A, ARSL, FGL2, MTUS1, MSH5, MYO1G, ZNF503, TMEM273, SHF, CPM, AIF1L, MT1X, SERPINB5, ELOVL7, TRIM69, ANG, DNM3, CRIP1, RAMP1, SERPINE2, SORBS1, PILRA, GPT, HNRNPA1L2, PNMA1, RPL39, ASCL2, STARD4, DDC, TMEM176A, RNF152, CHD6, NFKBIZ, KCTD9, ZGPAT, CYTIP, KCNK1, HGD, PLTP, TBC1D10C, DUSP1, SPI1, ARHGAP9, ARHGAP22, GFPT2, RPL22L1, GALNT5, ID1, ARFGAP1, S100B, SS18L1, AK4, INKA2, SLC37A2, LFNG, CBFA2T3, USPL1, MS4A6A, FPR3, GPC2, IGSF6, APOC1, FGF13, GGTA1, IRF4, C8orf33, COMMD6, CD300A, CHST6, SEMA4B, UBE2L6, ST8SIA4, MAFB, GALNT7, ERN2, KLHL6, ITM2A, CCR5, BTK, ZNF337, CD28, CMPK2, TMEM255B, ANO1, RUBCNL, CD53, QPCT, FRMD1, KIF12, P2RY1, ZNF345, CFD, DSE, ISG20, BCL2L15, RASD1, HCK, C4BPB, MEP1A, MUC12, RND1, ASXL1, VSIG2, MPEG1, CYSTM1, PMEPA1, CEBPA, EPB41L3, TSPAN6, ATP9A, SRPX, PDE4D, BMP2, ARMC2, NKG7, STX16, LARGE2, MAPK8IP1, C2orf72, TOX, APOL2, PTPN7, PDPN, TIPE2, ME1, LRP10, LMAN1, RNF43, EPDR1, LGI4, TMEM64, MS4A4A, PALD1, PROX1, SLC11A1, LGALS2, PLEKHB1, PRDM16, SLC2A5, PIK3R6, ARID3A, SLC39A5, ARSJ, HIF1A, SELPLG, PRSS12, NLRP3, ZNF347, ARFGAP3, RAB5IF, WASF3, AZGP1, COL23A1, KLF9, SLC6A6, DSC2

Column: DataSheet_3.xlsx-Table_S5-Unnamed_1
Caption: above metabolic genes had significant risks on survival of patients in training set ( **Table S1**)  Click here for additional data file
Genes (17): APOE, APBA2, ABHD2, B3GAT1, ABCC4, ANP32B, AQP3, ALPL, S1PR5, CCL1, ABCB4, AKT3, CCL3L1, ABCG2, ADRM1, DUSP4, ACP5

Column: DataSheet_3.xlsx-Table_S5-Unnamed_2
Caption: above metabolic genes had significant risks on survival of patients in training set ( **Table S1**)  Click here for additional data file
Genes (15): BACH2, CXCR5, BST1, ASF1A, AQP9, FOXJ1, APOL3, BLVRB, ATG7, AHSA1, EBI3, ADCYAP1, CD72, ATF7IP, ACACB

Column: DataSheet_3.xlsx-Table_S5-Unnamed_3
Caption: above metabolic genes had significant risks on survival of patients in training set ( **Table S1**)  Click here for additional data file
Genes (17): CTSW, C1GALT1C1, CALB2, CCR2, CARD9, LPCAT4, GTF3C1, CLEC5A, TRMO, BTN3A2, BCL11A, ATF2, CD93, IDO1, LDLRAD4, BCAT1, ATM

Column: DataSheet_3.xlsx-Table_S5-Unnamed_4
Caption: above metabolic genes had significant risks on survival of patients in training set ( **Table S1**)  Click here for additional data file
Genes (17): CCT6B, CAT, C1orf54, DDX17, LAMP3, CEACAM3, CDK5R1, GZMB, CCL7, CASP8, FOXP3, CD1A, CEACAM8, DUSP2, MADD, BATF, BLK

Column: DataSheet_3.xlsx-Table_S5-Unnamed_5
Caption: above metabolic genes had significant risks on survival of patients in training set ( **Table S1**)  Click here for additional data file
Genes (16): CD163, CCR3, CHGB, CD1B, CARD8, OAS3, ITGA4, BLNK, EWSR1, CMA1, CDC14A, GNLY, CREB5, CD37, BORA, IL21R

Column: DataSheet_3.xlsx-Table_S5-Unnamed_6
Caption: above metabolic genes had significant risks on survival of patients in training set ( **Table S1**)  Click here for additional data file
Genes (16): FLI1, MPPED1, L1CAM, CCR9, CPA3, CD68, CLC, CCL18, KIR2DL3, CD1C, CD28, CHI3L2, CEP68, CRISPLD2, CD3D, GZMA

Column: DataSheet_3.xlsx-Table_S5-Unnamed_7
Caption: above metabolic genes had significant risks on survival of patients in training set ( **Table S1**)  Click here for additional data file
Genes (16): CTSG, CYSLTR2, CD19, CD84, KIR2DS1, GZMH, CD3E, MUC3B, DDX50, CD1E, CXCL13, CD209, CSF3R, GDPD5, LIPA, IFT38

Column: DataSheet_3.xlsx-Table_S5-Unnamed_8
Caption: above metabolic genes had significant risks on survival of patients in training set ( **Table S1**)  Click here for additional data file
Genes (16): CD72, FAM111A, CH25H, CD3G, LRP1, CYP4F3, ELANE, KIR2DS2, LTK, CREBZF, HEY1, CHI3L1, CD33, ADGRE1, TRAPPC9, KLRB1

Column: DataSheet_3.xlsx-Table_S5-Unnamed_9
Caption: above metabolic genes had significant risks on survival of patients in training set ( **Table S1**)  Click here for additional data file
Genes (16): H4C12, DYSF, CYLD, CLEC10A, KLRD1, KIR2DS5, LRRC42, CD69, GATA2, CHIT1, EPN2, CD36, PLA2G6, MEFV, FRYL, COCH

Column: DataSheet_3.xlsx-Table_S5-Unnamed_10
Caption: above metabolic genes had significant risks on survival of patients in training set ( **Table S1**)  Click here for additional data file
Genes (16): KLRF1, CLEC5A, HDC, CSF1R, MARCO, NFATC4, FCAR, GALC, GOLGA8A, KIR3DL1, CR2, CD8A, RRAD, CDK5, ICA1, DOCK9

Column: DataSheet_3.xlsx-Table_S5-Unnamed_11
Caption: above metabolic genes had significant risks on survival of patients in training set ( **Table S1**)  Click here for additional data file
Genes (14): ICOS, MMP12, KIR3DL2, CTNS, DTNB, FCGR3B, XCL1, COL8A2, IL10RB, KLRK1, HPGD, CETN3, PTGDR2, KCNK5

Column: DataSheet_3.xlsx-Table_S5-Unnamed_12
Caption: above metabolic genes had significant risks on survival of patients in training set ( **Table S1**)  Click here for additional data file
Genes (14): ITM2A, HPGDS, COLEC12, HES1, KLRF1, MNDA, FOXP1, KIR3DL3, NKG7, FCRL2, TBC1D5, CSE1L, ELAPOR1, F13A1

Column: DataSheet_3.xlsx-Table_S5-Unnamed_13
Caption: above metabolic genes had significant risks on survival of patients in training set ( **Table S1**)  Click here for additional data file
Genes (15): LGALS1, KIR3DS1, MRC1, MAF, FPR1, TBCD, GEMIN6, FYB1, KIT, RORA, FABP4, CTSK, H1-2, LRBA, GLDC

Column: DataSheet_3.xlsx-Table_S5-Unnamed_14
Caption: above metabolic genes had significant risks on survival of patients in training set ( **Table S1**)  Click here for additional data file
Genes (14): MAGEH1, HRH4, HNRNPH1, CXCL5, TRA, RUNX3, FPR2, SPON2, NAP1L4, MS4A6A, GNLY, FZD2, MAPK7, GNG7

Column: DataSheet_3.xlsx-Table_S5-Unnamed_15
Caption: above metabolic genes had significant risks on survival of patients in training set ( **Table S1**)  Click here for additional data file
Genes (15): CD101, MAOB, KLHL7, SIGIRR, CYBB, INPP4B, HLA-DOB, G0S2, MRTFB, GPT2, NUP107, EZR, PELO, GSTT1, PMEPA1

Column: DataSheet_3.xlsx-Table_S5-Unnamed_16
Caption: above metabolic genes had significant risks on survival of patients in training set ( **Table S1**)  Click here for additional data file
Genes (11): PLEK, IL5RA, KRT80, GZMA, KLF12, PHF10, MLPH, HLA-DQA1, GUCA1A, DNASE2B, MYO6

Column: DataSheet_3.xlsx-Table_S5-Unnamed_17
Caption: above metabolic genes had significant risks on survival of patients in training set ( **Table S1**)  Click here for additional data file
Genes (11): HPSE, LAMC1, PRSS23, EMP1, KBTBD11, ZBTB16, GZMH, MYO7A, MPO, HS3ST2, PPP2R5C

Column: DataSheet_3.xlsx-Table_S5-Unnamed_18
Caption: above metabolic genes had significant risks on survival of patients in training set ( **Table S1**)  Click here for additional data file
Genes (10): LMAN2L, KCNH2, GZMK, LCORL, PASK, RPA1, FDX1, MS4A2, PTGIR, MAP3K1

Column: DataSheet_3.xlsx-Table_S5-Unnamed_19
Caption: above metabolic genes had significant risks on survival of patients in training set ( **Table S1**)  Click here for additional data file
Genes (10): NR0B1, CXCR2, MMP12, SEC24C, FN1, KMT2A, ST8SIA4, LMNB1, PDCD1, IL2RB

Column: DataSheet_3.xlsx-Table_S5-Unnamed_20
Caption: above metabolic genes had significant risks on survival of patients in training set ( **Table S1**)  Click here for additional data file
Genes (9): POMT1, PPM1H, KCNJ15, MYO15B, GM2A, LCK, SLC25A12, MS4A6A, STAB1

Column: DataSheet_3.xlsx-Table_S5-Unnamed_21
Caption: above metabolic genes had significant risks on survival of patients in training set ( **Table S1**)  Click here for additional data file
Genes (11): LILRB2, MPL, GPC4, PRG2, SRSF10, MPZL1, PTPN13, RCOR3, IGL, NUDT9, NEFL

Column: DataSheet_3.xlsx-Table_S5-Unnamed_22
Caption: above metabolic genes had significant risks on survival of patients in training set ( **Table S1**)  Click here for additional data file
Genes (10): PDXK, PTGS1, NKG7, PVALB, NFATC3, FABP1, MGAM, RNASE2, ANOS1, TRA

Column: DataSheet_3.xlsx-Table_S5-Unnamed_23
Caption: above metabolic genes had significant risks on survival of patients in training set ( **Table S1**)  Click here for additional data file
Genes (11): FABP5, SH3TC1, MEF2C, MME, MARCO, PIK3IP1, UBE2L3, SCG2, PCM1, PPARG, RRP12

Column: DataSheet_3.xlsx-Table_S5-Unnamed_24
Caption: above metabolic genes had significant risks on survival of patients in training set ( **Table S1**)  Click here for additional data file
Genes (11): YME1L1, PTRH2, SIAH1, PCNX1, PDE4B, SIGLEC6, SIRPG, ME1, MICAL3, FADD, PREP

Column: DataSheet_3.xlsx-Table_S5-Unnamed_25
Caption: above metabolic genes had significant risks on survival of patients in training set ( **Table S1**)  Click here for additional data file
Genes (9): SLC7A10, MS4A1, RAP1GAP, MFAP3L, SMPD3, S100A12, SLC18A2, TIMM13, MS4A4A

Column: DataSheet_3.xlsx-Table_S5-Unnamed_26
Caption: above metabolic genes had significant risks on survival of patients in training set ( **Table S1**)  Click here for additional data file
Genes (10): MSR1, ZAP70, OSBPL10, SIGLEC5, SMAD1, MINPP1, SLC26A6, PHC3, SYNJ1, SLC24A3

Column: DataSheet_3.xlsx-Table_S5-Unnamed_27
Caption: above metabolic genes had significant risks on survival of patients in training set ( **Table S1**)  Click here for additional data file
Genes (9): SLC7A8, TAL1, SLC22A4, PCOLCE2, RPS24, TGIF1, POLR2J2, PNOC, ST8SIA1

Column: DataSheet_3.xlsx-Table_S5-Unnamed_28
Caption: above metabolic genes had significant risks on survival of patients in training set ( **Table S1**)  Click here for additional data file
Genes (9): QRSL1, SYT17, THBS1, SLC25A37, STK39, PSPC1, RPS7, PTGDS, TPSAB1

Column: DataSheet_3.xlsx-Table_S5-Unnamed_29
Caption: above metabolic genes had significant risks on survival of patients in training set ( **Table S1**)  Click here for additional data file
Genes (9): RPS9, RAI14, REPS1, THBS4, TPSB2, SCN3A, THADA, TACSTD2, TECPR2

Column: DataSheet_3.xlsx-Table_S5-Unnamed_30
Caption: above metabolic genes had significant risks on survival of patients in training set ( **Table S1**)  Click here for additional data file
Genes (9): SLC15A2, TIPARP, TNFRSF10C, DCSTAMP, VWA5A, RPP38, TOX, DBNL, SCARB2

Column: DataSheet_3.xlsx-Table_S5-Unnamed_31
Caption: above metabolic genes had significant risks on survival of patients in training set ( **Table S1**)  Click here for additional data file
Genes (7): CCL13, VASH1, TKTL1, SLC7A6, SPIB, SCG5, TSHR

Column: DataSheet_3.xlsx-Table_S6-Unnamed_1
Caption: above metabolic genes had significant risks on survival of patients in training set ( **Table S1**)  Click here for additional data file
Genes (27): GSR, RYR2, KCTD7, KCTD1, SLC4A4, ENO3, POFUT4, CATSPERB, PI4K2B, ATP2A1, PNPLA7, NOS2, SLC23A3, SMPDL3A, KCNC3, FAR2, PLCH2, FDFT1, GYG2, ASRGL1, ATP6V1C2, ABHD4, CACNA1D, LCAT, KCTD9, IDUA, HYAL1
